Paper: PMC8719450
Gene lists read by software from the paper's tables and supplementary files (Rummagene). Names were converted to human gene symbols, whatever the organism studied; row order is not kept.

Column: v1.xml-Table_1-Enzymes
Genes (8): CYP3A4, CYP2B6, CYP2C9, CYP1A1, FGFR1, CYP2A6, CYP1A2, CYP2A13
